Gene lists read by software from the paper's tables and supplementary files (Rummagene). Names were converted to human gene symbols, whatever the organism studied; row order is not kept.

Genes (23): SOX4, POU2F2, PAX5, LEF1, MEIS2, ZBTB16, TCF7, BACH2, SCML4, RORC, NFATC1, TSHZ2, BATF3, ZNF439, HSF4, SPIB, POU2AF1, IKZF2, EGR2, ETS1, MSC, NR4A3, GATA3
Column: Table_4.xlsx-Sheet_1-Supplementary_Table_4_Regulon_activity_of_differentially_expressed_transcription_factors_associated_with_cALCL_and_CD30_TMF
Caption: Click here for additional data file

Paper: PMC10544577
